Paper: PMC10746608 (part 30 of 37)
Source: Rummagene, which extracts columns of genes from supplementary tables. Genes are given as human symbols even where the study used another organism, and not in the table's order.

Column: 427_2023_709_MOESM4_ESM.xlsx-SOX2_targets_enrichment-Unnamed_727
Caption: goal, we first performed enrichment analyses on the lists of the known targets of **4**  Supplemental data file 4. GO analyses of TFs KLF4, MITF, NR3C1, and SOX2. (XLSX 2673 kb)
Genes (5): FARP2, GHRH, MAT2B, TMED3, VAPA

Column: 427_2023_709_MOESM4_ESM.xlsx-SOX2_targets_enrichment-Unnamed_728
Caption: goal, we first performed enrichment analyses on the lists of the known targets of **4**  Supplemental data file 4. GO analyses of TFs KLF4, MITF, NR3C1, and SOX2. (XLSX 2673 kb)
Genes (5): CCL25, CTNNB1, GNPNAT1, NT5C2, PSAT1

Column: 427_2023_709_MOESM4_ESM.xlsx-SOX2_targets_enrichment-Unnamed_729
Caption: goal, we first performed enrichment analyses on the lists of the known targets of **4**  Supplemental data file 4. GO analyses of TFs KLF4, MITF, NR3C1, and SOX2. (XLSX 2673 kb)
Genes (5): AGPAT2, FARP1, GALNT12, RAB8B, VAPB

Column: 427_2023_709_MOESM4_ESM.xlsx-SOX2_targets_enrichment-Unnamed_730
Caption: goal, we first performed enrichment analyses on the lists of the known targets of **4**  Supplemental data file 4. GO analyses of TFs KLF4, MITF, NR3C1, and SOX2. (XLSX 2673 kb)
Genes (5): AGPAT3, APOC2, ARID4B, PSENEN, WWOX

Column: 427_2023_709_MOESM4_ESM.xlsx-SOX2_targets_enrichment-Unnamed_731
Caption: goal, we first performed enrichment analyses on the lists of the known targets of **4**  Supplemental data file 4. GO analyses of TFs KLF4, MITF, NR3C1, and SOX2. (XLSX 2673 kb)
Genes (5): AGPAT4, CDKN2B, COMT, IMPDH2, TMED9

Column: 427_2023_709_MOESM4_ESM.xlsx-SOX2_targets_enrichment-Unnamed_732
Caption: goal, we first performed enrichment analyses on the lists of the known targets of **4**  Supplemental data file 4. GO analyses of TFs KLF4, MITF, NR3C1, and SOX2. (XLSX 2673 kb)
Genes (5): CCL20, CDO1, GK2, PARP1, WNT5A

Column: 427_2023_709_MOESM4_ESM.xlsx-SOX2_targets_enrichment-Unnamed_733
Caption: goal, we first performed enrichment analyses on the lists of the known targets of **4**  Supplemental data file 4. GO analyses of TFs KLF4, MITF, NR3C1, and SOX2. (XLSX 2673 kb)
Genes (5): ALG13, FOLR2, MCF2, POLD4, TUBB

Column: 427_2023_709_MOESM4_ESM.xlsx-SOX2_targets_enrichment-Unnamed_734
Caption: goal, we first performed enrichment analyses on the lists of the known targets of **4**  Supplemental data file 4. GO analyses of TFs KLF4, MITF, NR3C1, and SOX2. (XLSX 2673 kb)
Genes (5): ATP1B1, GNA14, MMACHC, NR1H2, PRMT3

Column: 427_2023_709_MOESM4_ESM.xlsx-SOX2_targets_enrichment-Unnamed_735
Caption: goal, we first performed enrichment analyses on the lists of the known targets of **4**  Supplemental data file 4. GO analyses of TFs KLF4, MITF, NR3C1, and SOX2. (XLSX 2673 kb)
Genes (5): GNA15, NR1H3, PFKP, RENBP, TBL1XR1

Column: 427_2023_709_MOESM4_ESM.xlsx-SOX2_targets_enrichment-Unnamed_736
Caption: goal, we first performed enrichment analyses on the lists of the known targets of **4**  Supplemental data file 4. GO analyses of TFs KLF4, MITF, NR3C1, and SOX2. (XLSX 2673 kb)
Genes (5): CHMP4C, GNG2, RHOA, SLC35B3, WWP1

Column: 427_2023_709_MOESM4_ESM.xlsx-SOX2_targets_enrichment-Unnamed_737
Caption: goal, we first performed enrichment analyses on the lists of the known targets of **4**  Supplemental data file 4. GO analyses of TFs KLF4, MITF, NR3C1, and SOX2. (XLSX 2673 kb)
Genes (5): B3GNT7, ELMO1, GLTP, UGP2, WWP2

Column: 427_2023_709_MOESM4_ESM.xlsx-SOX2_targets_enrichment-Unnamed_738
Caption: goal, we first performed enrichment analyses on the lists of the known targets of **4**  Supplemental data file 4. GO analyses of TFs KLF4, MITF, NR3C1, and SOX2. (XLSX 2673 kb)
Genes (5): ALDH1B1, CHMP4B, DHRS3, MTRR, WAC

Column: 427_2023_709_MOESM4_ESM.xlsx-SOX2_targets_enrichment-Unnamed_739
Caption: goal, we first performed enrichment analyses on the lists of the known targets of **4**  Supplemental data file 4. GO analyses of TFs KLF4, MITF, NR3C1, and SOX2. (XLSX 2673 kb)
Genes (5): ACSM3, ADRB1, GNG4, VWA1, WDR11

Column: 427_2023_709_MOESM4_ESM.xlsx-SOX2_targets_enrichment-Unnamed_740
Caption: goal, we first performed enrichment analyses on the lists of the known targets of **4**  Supplemental data file 4. GO analyses of TFs KLF4, MITF, NR3C1, and SOX2. (XLSX 2673 kb)
Genes (5): ADRB2, B3GNT2, DHRS9, HPSE2, OXCT1

Column: 427_2023_709_MOESM4_ESM.xlsx-SOX2_targets_enrichment-Unnamed_741
Caption: goal, we first performed enrichment analyses on the lists of the known targets of **4**  Supplemental data file 4. GO analyses of TFs KLF4, MITF, NR3C1, and SOX2. (XLSX 2673 kb)
Genes (5): ABI2, CSF2RA, FAM20C, GNA11, PITPNB

Column: 427_2023_709_MOESM4_ESM.xlsx-SOX2_targets_enrichment-Unnamed_742
Caption: goal, we first performed enrichment analyses on the lists of the known targets of **4**  Supplemental data file 4. GO analyses of TFs KLF4, MITF, NR3C1, and SOX2. (XLSX 2673 kb)
Genes (5): FAM20A, GDE1, LAMTOR2, POLD2, UBB

Column: 427_2023_709_MOESM4_ESM.xlsx-SOX2_targets_enrichment-Unnamed_743
Caption: goal, we first performed enrichment analyses on the lists of the known targets of **4**  Supplemental data file 4. GO analyses of TFs KLF4, MITF, NR3C1, and SOX2. (XLSX 2673 kb)
Genes (5): GBA2, HRH2, MAN1C1, NOTUM, RAB7B

Column: 427_2023_709_MOESM4_ESM.xlsx-SOX2_targets_enrichment-Unnamed_744
Caption: goal, we first performed enrichment analyses on the lists of the known targets of **4**  Supplemental data file 4. GO analyses of TFs KLF4, MITF, NR3C1, and SOX2. (XLSX 2673 kb)
Genes (5): GNG8, HS6ST1, LAMTOR3, MAN2A1, MRRF

Column: 427_2023_709_MOESM4_ESM.xlsx-SOX2_targets_enrichment-Unnamed_745
Caption: goal, we first performed enrichment analyses on the lists of the known targets of **4**  Supplemental data file 4. GO analyses of TFs KLF4, MITF, NR3C1, and SOX2. (XLSX 2673 kb)
Genes (5): CHSY3, HS6ST2, MATN3, PF4, UBC

Column: 427_2023_709_MOESM4_ESM.xlsx-SOX2_targets_enrichment-Unnamed_746
Caption: goal, we first performed enrichment analyses on the lists of the known targets of **4**  Supplemental data file 4. GO analyses of TFs KLF4, MITF, NR3C1, and SOX2. (XLSX 2673 kb)
Genes (5): ATP6V1H, CHRM2, GALNT6, HS6ST3, RAB7A

Column: 427_2023_709_MOESM4_ESM.xlsx-SOX2_targets_enrichment-Unnamed_747
Caption: goal, we first performed enrichment analyses on the lists of the known targets of **4**  Supplemental data file 4. GO analyses of TFs KLF4, MITF, NR3C1, and SOX2. (XLSX 2673 kb)
Genes (5): CHRM3, CST3, RIPK1, RPS14, RRM1

Column: 427_2023_709_MOESM4_ESM.xlsx-SOX2_targets_enrichment-Unnamed_748
Caption: goal, we first performed enrichment analyses on the lists of the known targets of **4**  Supplemental data file 4. GO analyses of TFs KLF4, MITF, NR3C1, and SOX2. (XLSX 2673 kb)
Genes (5): DGKE, GALNT5, LY6G6C, RPS17, SMAD2

Column: 427_2023_709_MOESM4_ESM.xlsx-SOX2_targets_enrichment-Unnamed_749
Caption: goal, we first performed enrichment analyses on the lists of the known targets of **4**  Supplemental data file 4. GO analyses of TFs KLF4, MITF, NR3C1, and SOX2. (XLSX 2673 kb)
Genes (5): CPSF4, DGKD, LY6G6F, PPP2R1B, RRM2

Column: 427_2023_709_MOESM4_ESM.xlsx-SOX2_targets_enrichment-Unnamed_750
Caption: goal, we first performed enrichment analyses on the lists of the known targets of **4**  Supplemental data file 4. GO analyses of TFs KLF4, MITF, NR3C1, and SOX2. (XLSX 2673 kb)
Genes (5): CPSF6, DGKB, GALNT4, PTGES2, RPS19

Column: 427_2023_709_MOESM4_ESM.xlsx-SOX2_targets_enrichment-Unnamed_751
Caption: goal, we first performed enrichment analyses on the lists of the known targets of **4**  Supplemental data file 4. GO analyses of TFs KLF4, MITF, NR3C1, and SOX2. (XLSX 2673 kb)
Genes (5): C1GALT1, FLAD1, HSD3B2, IRS1, SMAD3

Column: 427_2023_709_MOESM4_ESM.xlsx-SOX2_targets_enrichment-Unnamed_752
Caption: goal, we first performed enrichment analyses on the lists of the known targets of **4**  Supplemental data file 4. GO analyses of TFs KLF4, MITF, NR3C1, and SOX2. (XLSX 2673 kb)
Genes (5): CBX1, CHRM4, GALNT3, LSAMP, PPP2R1A

Column: 427_2023_709_MOESM4_ESM.xlsx-SOX2_targets_enrichment-Unnamed_753
Caption: goal, we first performed enrichment analyses on the lists of the known targets of **4**  Supplemental data file 4. GO analyses of TFs KLF4, MITF, NR3C1, and SOX2. (XLSX 2673 kb)
Genes (5): CHRM5, GALNT2, NFKBIA, RAB11A, VSIG2

Column: 427_2023_709_MOESM4_ESM.xlsx-SOX2_targets_enrichment-Unnamed_754
Caption: goal, we first performed enrichment analyses on the lists of the known targets of **4**  Supplemental data file 4. GO analyses of TFs KLF4, MITF, NR3C1, and SOX2. (XLSX 2673 kb)
Genes (5): CHEK2, GALNT1, IRS4, SLC2A9, SPCS3

Column: 427_2023_709_MOESM4_ESM.xlsx-SOX2_targets_enrichment-Unnamed_755
Caption: goal, we first performed enrichment analyses on the lists of the known targets of **4**  Supplemental data file 4. GO analyses of TFs KLF4, MITF, NR3C1, and SOX2. (XLSX 2673 kb)
Genes (5): HSD3B1, IRS2, MAVS, PDK4, SPCS2

Column: 427_2023_709_MOESM4_ESM.xlsx-SOX2_targets_enrichment-Unnamed_756
Caption: goal, we first performed enrichment analyses on the lists of the known targets of **4**  Supplemental data file 4. GO analyses of TFs KLF4, MITF, NR3C1, and SOX2. (XLSX 2673 kb)
Genes (5): B3GAT1, CAPZA2, CHMP2A, FGF1, PDK3

Column: 427_2023_709_MOESM4_ESM.xlsx-SOX2_targets_enrichment-Unnamed_757
Caption: goal, we first performed enrichment analyses on the lists of the known targets of **4**  Supplemental data file 4. GO analyses of TFs KLF4, MITF, NR3C1, and SOX2. (XLSX 2673 kb)
Genes (5): CHAC1, EPX, GRSF1, HS3ST1, RAB9A

Column: 427_2023_709_MOESM4_ESM.xlsx-SOX2_targets_enrichment-Unnamed_758
Caption: goal, we first performed enrichment analyses on the lists of the known targets of **4**  Supplemental data file 4. GO analyses of TFs KLF4, MITF, NR3C1, and SOX2. (XLSX 2673 kb)
Genes (5): FGF3, FGFR3, GALNS, RPS11, SAA2

Column: 427_2023_709_MOESM4_ESM.xlsx-SOX2_targets_enrichment-Unnamed_759
Caption: goal, we first performed enrichment analyses on the lists of the known targets of **4**  Supplemental data file 4. GO analyses of TFs KLF4, MITF, NR3C1, and SOX2. (XLSX 2673 kb)
Genes (5): CTNNB1, FGF4, FGFR2, POLE4, RPS10

Column: 427_2023_709_MOESM4_ESM.xlsx-SOX2_targets_enrichment-Unnamed_760
Caption: goal, we first performed enrichment analyses on the lists of the known targets of **4**  Supplemental data file 4. GO analyses of TFs KLF4, MITF, NR3C1, and SOX2. (XLSX 2673 kb)
Genes (5): COPG2, FGF5, FGFR1, GLUL, RPIA

Column: 427_2023_709_MOESM4_ESM.xlsx-SOX2_targets_enrichment-Unnamed_761
Caption: goal, we first performed enrichment analyses on the lists of the known targets of **4**  Supplemental data file 4. GO analyses of TFs KLF4, MITF, NR3C1, and SOX2. (XLSX 2673 kb)
Genes (5): ABCD4, ABHD12, CPT1A, GALE, KBTBD7

Column: 427_2023_709_MOESM4_ESM.xlsx-SOX2_targets_enrichment-Unnamed_762
Caption: goal, we first performed enrichment analyses on the lists of the known targets of **4**  Supplemental data file 4. GO analyses of TFs KLF4, MITF, NR3C1, and SOX2. (XLSX 2673 kb)
Genes (5): ACSL1, B4GALT1, KBTBD8, PIKFYVE, PPP1CC

Column: 427_2023_709_MOESM4_ESM.xlsx-SOX2_targets_enrichment-Unnamed_763
Caption: goal, we first performed enrichment analyses on the lists of the known targets of **4**  Supplemental data file 4. GO analyses of TFs KLF4, MITF, NR3C1, and SOX2. (XLSX 2673 kb)
Genes (5): CDH5, CYP24A1, GALNT12, SACM1L, SLC40A1

Column: 427_2023_709_MOESM4_ESM.xlsx-SOX2_targets_enrichment-Unnamed_764
Caption: goal, we first performed enrichment analyses on the lists of the known targets of **4**  Supplemental data file 4. GO analyses of TFs KLF4, MITF, NR3C1, and SOX2. (XLSX 2673 kb)
Genes (5): FGF9, GALNT14, GNPDA2, MCCC1, SLC2A1

Column: 427_2023_709_MOESM4_ESM.xlsx-SOX2_targets_enrichment-Unnamed_765
Caption: goal, we first performed enrichment analyses on the lists of the known targets of **4**  Supplemental data file 4. GO analyses of TFs KLF4, MITF, NR3C1, and SOX2. (XLSX 2673 kb)
Genes (5): ACSL6, CASP9, GALNT18, GLB1, SALL4

Column: 427_2023_709_MOESM4_ESM.xlsx-SOX2_targets_enrichment-Unnamed_766
Caption: goal, we first performed enrichment analyses on the lists of the known targets of **4**  Supplemental data file 4. GO analyses of TFs KLF4, MITF, NR3C1, and SOX2. (XLSX 2673 kb)
Genes (5): ACSL5, CARM1, GRAP2, MANEA, SPRED2

Column: 427_2023_709_MOESM4_ESM.xlsx-SOX2_targets_enrichment-Unnamed_767
Caption: goal, we first performed enrichment analyses on the lists of the known targets of **4**  Supplemental data file 4. GO analyses of TFs KLF4, MITF, NR3C1, and SOX2. (XLSX 2673 kb)
Genes (5): GALNT10, INPP4B, POLE3, SPRED1, TLE4

Column: 427_2023_709_MOESM4_ESM.xlsx-SOX2_targets_enrichment-Unnamed_768
Caption: goal, we first performed enrichment analyses on the lists of the known targets of **4**  Supplemental data file 4. GO analyses of TFs KLF4, MITF, NR3C1, and SOX2. (XLSX 2673 kb)
Genes (5): HEPH, NARS2, NUP35, SUCLG2, TLE3

Column: 427_2023_709_MOESM4_ESM.xlsx-SOX2_targets_enrichment-Unnamed_769
Caption: goal, we first performed enrichment analyses on the lists of the known targets of **4**  Supplemental data file 4. GO analyses of TFs KLF4, MITF, NR3C1, and SOX2. (XLSX 2673 kb)
Genes (5): BLNK, LPIN1, NSF, USP8, VDAC1

Column: 427_2023_709_MOESM4_ESM.xlsx-NR3C1_targets_enrichment-Unnamed_2
Caption: goal, we first performed enrichment analyses on the lists of the known targets of **4**  Supplemental data file 4. GO analyses of TFs KLF4, MITF, NR3C1, and SOX2. (XLSX 2673 kb)
Genes (11): ACAA2, CDKN1A, CHRM2, CSNK1G3, DDC, GSTM3, KCNG1, NRP2, SEMA5A, SRPX, WIPF1

Column: 427_2023_709_MOESM4_ESM.xlsx-NR3C1_targets_enrichment-Unnamed_3
Caption: goal, we first performed enrichment analyses on the lists of the known targets of **4**  Supplemental data file 4. GO analyses of TFs KLF4, MITF, NR3C1, and SOX2. (XLSX 2673 kb)
Genes (11): ACHE, BTG1, CCDC124, CEBPB, FNBP1L, MAOA, NRP1, NRP2, RALB, RET, TES

Column: 427_2023_709_MOESM4_ESM.xlsx-NR3C1_targets_enrichment-Unnamed_4
Caption: goal, we first performed enrichment analyses on the lists of the known targets of **4**  Supplemental data file 4. GO analyses of TFs KLF4, MITF, NR3C1, and SOX2. (XLSX 2673 kb)
Genes (10): BTG1, CITED2, ICA1, IRS1, NRP2, PREX1, PTPRJ, SNAP25, TAT, ZFAND5

Column: 427_2023_709_MOESM4_ESM.xlsx-NR3C1_targets_enrichment-Unnamed_5
Caption: goal, we first performed enrichment analyses on the lists of the known targets of **4**  Supplemental data file 4. GO analyses of TFs KLF4, MITF, NR3C1, and SOX2. (XLSX 2673 kb)
Genes (13): CHD9, CSNK1E, DDC, EDNRA, EPAS1, EPRS1, FGF2, GFRA1, NDUFA12, ODC1, PPP3CA, PTPRS, TNC

Column: 427_2023_709_MOESM4_ESM.xlsx-NR3C1_targets_enrichment-Unnamed_6
Caption: goal, we first performed enrichment analyses on the lists of the known targets of **4**  Supplemental data file 4. GO analyses of TFs KLF4, MITF, NR3C1, and SOX2. (XLSX 2673 kb)
Genes (13): ASIP, AZIN1, BAIAP2L1, CCN2, CEBPB, EPRS1, FOXO3, KCNC1, ONECUT1, PPP3CC, SLC2A1, ULK4, ZFP36

Column: 427_2023_709_MOESM4_ESM.xlsx-NR3C1_targets_enrichment-Unnamed_7
Caption: goal, we first performed enrichment analyses on the lists of the known targets of **4**  Supplemental data file 4. GO analyses of TFs KLF4, MITF, NR3C1, and SOX2. (XLSX 2673 kb)
Genes (13): AKR1B1, BMAL1, CDH2, DPYSL2, EDNRB, EEA1, GUCA1A, KCNK9, MAOA, MED15, TDO2, TWIST1, YWHAZ

Column: 427_2023_709_MOESM4_ESM.xlsx-NR3C1_targets_enrichment-Unnamed_8
Caption: goal, we first performed enrichment analyses on the lists of the known targets of **4**  Supplemental data file 4. GO analyses of TFs KLF4, MITF, NR3C1, and SOX2. (XLSX 2673 kb)
Genes (11): CBS, CDH2, CHRNA7, DPYSL3, FOXO1, IRS2, KCNC2, PER2, PPP3CA, SQOR, STMN1

Column: 427_2023_709_MOESM4_ESM.xlsx-NR3C1_targets_enrichment-Unnamed_9
Caption: goal, we first performed enrichment analyses on the lists of the known targets of **4**  Supplemental data file 4. GO analyses of TFs KLF4, MITF, NR3C1, and SOX2. (XLSX 2673 kb)
Genes (13): BDKRB2, CCN2, CHAT, DPYSL2, GATA3, KDR, NR3C1, NRCAM, PDHX, PER1, PLAU, RASGRF1, RBL2

Column: 427_2023_709_MOESM4_ESM.xlsx-NR3C1_targets_enrichment-Unnamed_10
Caption: goal, we first performed enrichment analyses on the lists of the known targets of **4**  Supplemental data file 4. GO analyses of TFs KLF4, MITF, NR3C1, and SOX2. (XLSX 2673 kb)
Genes (14): ARG2, ECE1, EPHB2, GRB10, GRIK4, MAPK10, MED10, NR3C1, PDE4B, PPP1R3C, PREX1, RGS5, VAPA, VPS35

Column: 427_2023_709_MOESM4_ESM.xlsx-NR3C1_targets_enrichment-Unnamed_11
Caption: goal, we first performed enrichment analyses on the lists of the known targets of **4**  Supplemental data file 4. GO analyses of TFs KLF4, MITF, NR3C1, and SOX2. (XLSX 2673 kb)
Genes (14): BTRC, CHGB, DPYSL3, FOXO1, GATA3, KDR, MT2A, NEO1, PDHA1, PPP1R3C, PRKAG3, UCHL1, VAPA, YWHAQ

Column: 427_2023_709_MOESM4_ESM.xlsx-NR3C1_targets_enrichment-Unnamed_12
Caption: goal, we first performed enrichment analyses on the lists of the known targets of **4**  Supplemental data file 4. GO analyses of TFs KLF4, MITF, NR3C1, and SOX2. (XLSX 2673 kb)
Genes (14): BCL6, CRY2, DUSP4, EFEMP1, EPHA5, HTR2A, KLF9, LRRFIP2, MDH1, NRCAM, PANX1, SOCS3, TNS3, ZFP36

Column: 427_2023_709_MOESM4_ESM.xlsx-NR3C1_targets_enrichment-Unnamed_13
Caption: goal, we first performed enrichment analyses on the lists of the known targets of **4**  Supplemental data file 4. GO analyses of TFs KLF4, MITF, NR3C1, and SOX2. (XLSX 2673 kb)
Genes (13): CDH2, CRY2, CTNNB1, DUSP5, EPHA4, EPHB2, GSS, KLF9, NR3C1, PDK2, PLAU, SIPA1L1, SOCS1

Column: 427_2023_709_MOESM4_ESM.xlsx-NR3C1_targets_enrichment-Unnamed_14
Caption: goal, we first performed enrichment analyses on the lists of the known targets of **4**  Supplemental data file 4. GO analyses of TFs KLF4, MITF, NR3C1, and SOX2. (XLSX 2673 kb)
Genes (13): ADAMTS9, ASCL1, ASS1, CRY1, DPYSL2, DUSP1, NEFL, NEO1, PPARGC1A, SKP2, SLCO2B1, UNC5B, WLS

Column: 427_2023_709_MOESM4_ESM.xlsx-NR3C1_targets_enrichment-Unnamed_15
Caption: goal, we first performed enrichment analyses on the lists of the known targets of **4**  Supplemental data file 4. GO analyses of TFs KLF4, MITF, NR3C1, and SOX2. (XLSX 2673 kb)
Genes (12): B3GALT2, CDON, IGFBP3, KCNH1, LARS2, MAP2K3, PIM1, RXRG, SGK1, TAB2, TRPC1, YWHAQ

Column: 427_2023_709_MOESM4_ESM.xlsx-NR3C1_targets_enrichment-Unnamed_16
Caption: goal, we first performed enrichment analyses on the lists of the known targets of **4**  Supplemental data file 4. GO analyses of TFs KLF4, MITF, NR3C1, and SOX2. (XLSX 2673 kb)
Genes (13): DUSP5, EIF4G2, HPCAL1, ITGA1, KDR, PC, PDHX, PKNOX1, PPFIA2, STAT5B, STMN1, UNC5B, YWHAH

Column: 427_2023_709_MOESM4_ESM.xlsx-NR3C1_targets_enrichment-Unnamed_17
Caption: goal, we first performed enrichment analyses on the lists of the known targets of **4**  Supplemental data file 4. GO analyses of TFs KLF4, MITF, NR3C1, and SOX2. (XLSX 2673 kb)
Genes (10): CDK20, FNDC3A, KCNH2, MBNL1, NCOA6, PIM1, PRKCE, SCN3B, TH, UNC5C

Column: 427_2023_709_MOESM4_ESM.xlsx-NR3C1_targets_enrichment-Unnamed_18
Caption: goal, we first performed enrichment analyses on the lists of the known targets of **4**  Supplemental data file 4. GO analyses of TFs KLF4, MITF, NR3C1, and SOX2. (XLSX 2673 kb)
Genes (11): BDKRB2, CSNK1E, FAM53B, GADD45B, GFRA1, IGFBP3, IL6R, KCNH6, P4HA2, PROX1, TRPC1

Column: 427_2023_709_MOESM4_ESM.xlsx-NR3C1_targets_enrichment-Unnamed_19
Caption: goal, we first performed enrichment analyses on the lists of the known targets of **4**  Supplemental data file 4. GO analyses of TFs KLF4, MITF, NR3C1, and SOX2. (XLSX 2673 kb)
Genes (10): CTH, DKK1, EBF1, ENPP4, GFRA2, KCNAB1, NRCAM, PPARGC1A, TCF12, TRPC1

Column: 427_2023_709_MOESM4_ESM.xlsx-NR3C1_targets_enrichment-Unnamed_20
Caption: goal, we first performed enrichment analyses on the lists of the known targets of **4**  Supplemental data file 4. GO analyses of TFs KLF4, MITF, NR3C1, and SOX2. (XLSX 2673 kb)
Genes (10): ALDH1A1, BMP4, CD34, H2AC6, ITGA1, NRG1, RHOB, RUNX3, SPTB, SPTBN1

Column: 427_2023_709_MOESM4_ESM.xlsx-NR3C1_targets_enrichment-Unnamed_21
Caption: goal, we first performed enrichment analyses on the lists of the known targets of **4**  Supplemental data file 4. GO analyses of TFs KLF4, MITF, NR3C1, and SOX2. (XLSX 2673 kb)
Genes (11): ADAM10, CDK5RAP2, EBF1, EPHA4, PPARGC1B, RBL2, RHOB, SLC5A7, SMS, TGFBR2, TIAM2

Column: 427_2023_709_MOESM4_ESM.xlsx-NR3C1_targets_enrichment-Unnamed_22
Caption: goal, we first performed enrichment analyses on the lists of the known targets of **4**  Supplemental data file 4. GO analyses of TFs KLF4, MITF, NR3C1, and SOX2. (XLSX 2673 kb)
Genes (11): BMP3, DACT1, GAP43, IFT88, IL4R, LRRC7, OGDH, PLA2G4A, UNC5C, VAV2, YWHAH

Column: 427_2023_709_MOESM4_ESM.xlsx-NR3C1_targets_enrichment-Unnamed_23
Caption: goal, we first performed enrichment analyses on the lists of the known targets of **4**  Supplemental data file 4. GO analyses of TFs KLF4, MITF, NR3C1, and SOX2. (XLSX 2673 kb)
Genes (11): ALDH18A1, DKK1, DNM3, EDN1, GAL, GFRA1, IL1RAPL2, KCNH2, KLF7, SFRP2, TSPYL1

Column: 427_2023_709_MOESM4_ESM.xlsx-NR3C1_targets_enrichment-Unnamed_24
Caption: goal, we first performed enrichment analyses on the lists of the known targets of **4**  Supplemental data file 4. GO analyses of TFs KLF4, MITF, NR3C1, and SOX2. (XLSX 2673 kb)
Genes (11): BCAT1, F3, KCNMA1, KCNQ2, KLF6, LMO7, MED27, NTRK2, PRKCE, TRIB1, ZEB1

Column: 427_2023_709_MOESM4_ESM.xlsx-NR3C1_targets_enrichment-Unnamed_25
Caption: goal, we first performed enrichment analyses on the lists of the known targets of **4**  Supplemental data file 4. GO analyses of TFs KLF4, MITF, NR3C1, and SOX2. (XLSX 2673 kb)
Genes (11): ALDH7A1, AXIN2, CDH11, EPHA2, KCNQ2, KCNQ3, PDIA6, RNF125, SCD, SPTB, TSPYL1

Column: 427_2023_709_MOESM4_ESM.xlsx-NR3C1_targets_enrichment-Unnamed_26
Caption: goal, we first performed enrichment analyses on the lists of the known targets of **4**  Supplemental data file 4. GO analyses of TFs KLF4, MITF, NR3C1, and SOX2. (XLSX 2673 kb)
Genes (11): CETP, DKK1, EZR, FARSB, GFRA2, HTR1A, KCNQ3, MAPKAPK2, PNPLA3, RBMS1, SND1

Column: 427_2023_709_MOESM4_ESM.xlsx-NR3C1_targets_enrichment-Unnamed_27
Caption: goal, we first performed enrichment analyses on the lists of the known targets of **4**  Supplemental data file 4. GO analyses of TFs KLF4, MITF, NR3C1, and SOX2. (XLSX 2673 kb)
Genes (10): ADTRP, EPHA2, F3, ID3, INTU, RAPGEF5, RHOB, SHANK2, SSTR1, VAV2

Column: 427_2023_709_MOESM4_ESM.xlsx-NR3C1_targets_enrichment-Unnamed_28
Caption: goal, we first performed enrichment analyses on the lists of the known targets of **4**  Supplemental data file 4. GO analyses of TFs KLF4, MITF, NR3C1, and SOX2. (XLSX 2673 kb)
Genes (9): CDC25A, CTNNB1, EPAS1, ERN1, GATA3, RUNX3, SHANK1, SRC, VAV2

Column: 427_2023_709_MOESM4_ESM.xlsx-NR3C1_targets_enrichment-Unnamed_29
Caption: goal, we first performed enrichment analyses on the lists of the known targets of **4**  Supplemental data file 4. GO analyses of TFs KLF4, MITF, NR3C1, and SOX2. (XLSX 2673 kb)
Genes (10): ASCL1, DNM3, DOK1, GRIA1, IL6ST, LPAR1, PLIN2, RBL2, SEMA3E, YWHAZ

Column: 427_2023_709_MOESM4_ESM.xlsx-NR3C1_targets_enrichment-Unnamed_30
Caption: goal, we first performed enrichment analyses on the lists of the known targets of **4**  Supplemental data file 4. GO analyses of TFs KLF4, MITF, NR3C1, and SOX2. (XLSX 2673 kb)
Genes (10): ARL4A, CACNA1C, CHRNA1, FOXO3, GRIA2, IL6ST, NEDD4L, NR5A2, RCN1, VEGFA

Column: 427_2023_709_MOESM4_ESM.xlsx-NR3C1_targets_enrichment-Unnamed_31
Caption: goal, we first performed enrichment analyses on the lists of the known targets of **4**  Supplemental data file 4. GO analyses of TFs KLF4, MITF, NR3C1, and SOX2. (XLSX 2673 kb)
Genes (9): ADD3, EFNA5, GATA3, GRIA2, HAND2, ITPR2, KATNAL2, TBL1XR1, TH

Column: 427_2023_709_MOESM4_ESM.xlsx-NR3C1_targets_enrichment-Unnamed_32
Caption: goal, we first performed enrichment analyses on the lists of the known targets of **4**  Supplemental data file 4. GO analyses of TFs KLF4, MITF, NR3C1, and SOX2. (XLSX 2673 kb)
Genes (9): CAMK2D, GATA3, KCNQ2, MAPKAPK2, PAH, PDLIM3, PIK3R1, PLPP3, PPP3R1

Column: 427_2023_709_MOESM4_ESM.xlsx-NR3C1_targets_enrichment-Unnamed_33
Caption: goal, we first performed enrichment analyses on the lists of the known targets of **4**  Supplemental data file 4. GO analyses of TFs KLF4, MITF, NR3C1, and SOX2. (XLSX 2673 kb)
Genes (9): ABLIM3, CTNNB1, DDIT4, KCNQ3, PIK3R1, PIK3R5, RAPGEF1, SH3BP5, SRC

Column: 427_2023_709_MOESM4_ESM.xlsx-NR3C1_targets_enrichment-Unnamed_34
Caption: goal, we first performed enrichment analyses on the lists of the known targets of **4**  Supplemental data file 4. GO analyses of TFs KLF4, MITF, NR3C1, and SOX2. (XLSX 2673 kb)
Genes (8): CACNA1C, EZR, LMX1B, MAOA, NLN, PSG6, SLIT3, ST8SIA4

Column: 427_2023_709_MOESM4_ESM.xlsx-NR3C1_targets_enrichment-Unnamed_35
Caption: goal, we first performed enrichment analyses on the lists of the known targets of **4**  Supplemental data file 4. GO analyses of TFs KLF4, MITF, NR3C1, and SOX2. (XLSX 2673 kb)
Genes (8): CEBPB, EPHA2, FOXO3, PDLIM4, PLIN2, PLXNA2, PPP3R1, SLC22A2

Column: 427_2023_709_MOESM4_ESM.xlsx-NR3C1_targets_enrichment-Unnamed_36
Caption: goal, we first performed enrichment analyses on the lists of the known targets of **4**  Supplemental data file 4. GO analyses of TFs KLF4, MITF, NR3C1, and SOX2. (XLSX 2673 kb)
Genes (7): GNG10, JAM3, PLA2R1, RASGRP1, SCN7A, SLC1A1, SRC

Column: 427_2023_709_MOESM4_ESM.xlsx-NR3C1_targets_enrichment-Unnamed_37
Caption: goal, we first performed enrichment analyses on the lists of the known targets of **4**  Supplemental data file 4. GO analyses of TFs KLF4, MITF, NR3C1, and SOX2. (XLSX 2673 kb)
Genes (8): FOXO1, FURIN, GCH1, KCNA3, MYH11, PIK3R1, RACGAP1, SCG2

Column: 427_2023_709_MOESM4_ESM.xlsx-NR3C1_targets_enrichment-Unnamed_38
Caption: goal, we first performed enrichment analyses on the lists of the known targets of **4**  Supplemental data file 4. GO analyses of TFs KLF4, MITF, NR3C1, and SOX2. (XLSX 2673 kb)
Genes (8): EPHA2, FEM1B, FLRT2, FOXO3, NCAM1, NRXN3, SEMA3E, ZFP36L2

Column: 427_2023_709_MOESM4_ESM.xlsx-NR3C1_targets_enrichment-Unnamed_39
Caption: goal, we first performed enrichment analyses on the lists of the known targets of **4**  Supplemental data file 4. GO analyses of TFs KLF4, MITF, NR3C1, and SOX2. (XLSX 2673 kb)
Genes (8): CACNA1C, DPP4, FLRT3, KCNA4, LRBA, NDRG1, PRPS1, SLIT3

Column: 427_2023_709_MOESM4_ESM.xlsx-NR3C1_targets_enrichment-Unnamed_40
Caption: goal, we first performed enrichment analyses on the lists of the known targets of **4**  Supplemental data file 4. GO analyses of TFs KLF4, MITF, NR3C1, and SOX2. (XLSX 2673 kb)
Genes (8): CAMK2D, FOXO1, FOXO3, GSS, PDGFC, PRKX, SLIT2, SOCS3

Column: 427_2023_709_MOESM4_ESM.xlsx-NR3C1_targets_enrichment-Unnamed_41
Caption: goal, we first performed enrichment analyses on the lists of the known targets of **4**  Supplemental data file 4. GO analyses of TFs KLF4, MITF, NR3C1, and SOX2. (XLSX 2673 kb)
Genes (8): ACACA, ADCY8, FOXO1, GNG10, KHDRBS3, SCN3B, SPTBN1, TPBG

Column: 427_2023_709_MOESM4_ESM.xlsx-NR3C1_targets_enrichment-Unnamed_42
Caption: goal, we first performed enrichment analyses on the lists of the known targets of **4**  Supplemental data file 4. GO analyses of TFs KLF4, MITF, NR3C1, and SOX2. (XLSX 2673 kb)
Genes (8): ABLIM3, BEGAIN, CAMKK2, CYP51A1, GYPC, NTSR1, SOCS1, SRGAP2

Column: 427_2023_709_MOESM4_ESM.xlsx-NR3C1_targets_enrichment-Unnamed_43
Caption: goal, we first performed enrichment analyses on the lists of the known targets of **4**  Supplemental data file 4. GO analyses of TFs KLF4, MITF, NR3C1, and SOX2. (XLSX 2673 kb)
Genes (8): CAMKK2, ESRRG, PAK2, PITRM1, PLXNA2, PTPRZ1, SDC4, STAT5B

Column: 427_2023_709_MOESM4_ESM.xlsx-NR3C1_targets_enrichment-Unnamed_44
Caption: goal, we first performed enrichment analyses on the lists of the known targets of **4**  Supplemental data file 4. GO analyses of TFs KLF4, MITF, NR3C1, and SOX2. (XLSX 2673 kb)
Genes (8): GNG10, HLX, INPP5F, NGFR, ODC1, SRGAP1, ST8SIA4, VEGFA

Column: 427_2023_709_MOESM4_ESM.xlsx-NR3C1_targets_enrichment-Unnamed_45
Caption: goal, we first performed enrichment analyses on the lists of the known targets of **4**  Supplemental data file 4. GO analyses of TFs KLF4, MITF, NR3C1, and SOX2. (XLSX 2673 kb)
Genes (8): CENPF, CTNNA1, GLRA3, JAG1, MAN2A1, MKNK1, PRCC, SPTBN1

Column: 427_2023_709_MOESM4_ESM.xlsx-NR3C1_targets_enrichment-Unnamed_46
Caption: goal, we first performed enrichment analyses on the lists of the known targets of **4**  Supplemental data file 4. GO analyses of TFs KLF4, MITF, NR3C1, and SOX2. (XLSX 2673 kb)
Genes (8): CLASP1, CTNNA1, KLF6, LPAR1, MCAM, SCN7A, SLITRK1, STAT5B
